Paper: PMC9849354
Source: Rummagene, which extracts columns of genes from supplementary tables. Genes are given as human symbols even where the study used another organism, and not in the table's order.

Column: Table_1.xlsx-Sheet1-List_of_genes
Caption: such as DNA binding, chromatin remodeling, ER/UPR, Ras superfamily, signaling and secretory pathways ( **Supplementary Table 1**)  List of selected candidate genes highly expressed in plasma cells  Click here for additional data file
Genes (554): ABCA1, ACADVL, ACKR3, ACTL6A, ACTL6B, ACTR2, ACTR3, ALG1, ALG11, ALG12, ALG14, ALG2, ALG3, ALG5, ALG6, ALG8, ALPL, ALS2, AP1S1, AP3D1, AP3M1, AP3S1, AP3S2, ARF1, ARF3, ARF4, ARF5, ARF6, ARFGAP3, ARHGAP1, ARHGAP10, ARHGAP11A, ARHGAP12, ARHGAP15, ARHGAP17, ARHGAP18, ARHGAP19, ARHGAP21, ARHGAP24, ARHGAP25, ARHGAP26, ARHGAP27, ARHGAP29, ARHGAP30, ARHGAP32, ARHGAP4, ARHGAP8, ARHGEF1, ARHGEF11, ARHGEF12, ARHGEF18, ARHGEF2, ARHGEF3, ARID1A, ARID1B, ARID2, ARID3A, ARID3B, ARID5A, ARID5B, ARL1, ARL2, ARL2BP, ARL3, ARL5A, ARL5C, ARL6, ARL6IP1, ARL6IP4, ARL6IP6, ARL8A, ARL8B, ARMCX3, ASNS, ATF3, ATF4, ATF6, ATF6B, AXL, BASP1, BAZ1A, BAZ1B, BAZ2A, BCAP31, BCL11A, BCL11B, BCL7A, BCL7B, BCL7C, BET1, BHLHA15, BPTF, BRD2, BRD4, BRD7, BRD9, BSG, CALM1, CALM2, CALR, CANX, CBX4, CCND2, CDC42, CDC6, CDH17, CDKN2C, CEBPB, CERS2, CHD3, CHD4, CHRAC1, CHUK, CLEC12A, CLEC1B, CLEC5A, CLEC7A, CLTB, COPA, COPB1, COPB2, COPE, COPS2, COPZ1, COPZ2, CPM, CREB3, CREB3L2, CREG1, CRELD2, CSF2RB, CXXC1, CXXC5, DAD1, DCP2, DDIT3, DDOST, DDX11, DERL1, DERL3, DIRAS2, DIS3, DNAJB11, DNAJB9, DNAJC1, DNAJC3, DOLK, DOLPP1, DPAGT1, DPF1, DPM1, DPM3, EDEM1, EDEM2, EDEM3, EGR1, EGR2, EIF2A, EIF2AK3, ELK4, ENPP1, ENPP6, ENTPD1, ERLEC1, ERN1, ERN2, ERO1B, EVC2, EVI2A, EXOC6B, FANCL, FAS, FBXW7, FCGRT, FGD2, FGD6, FKBP14, FLI1, FOS, FOSB, FUS, FUT8, G2E3, GALNT13, GALNT6, GANAB, GATAD2A, GATAD2B, GBF1, GET1, GET3, GFPT1, GLIPR1, GOSR1, GOSR2, GPAA1, GPM6A, GPR137B, GPR155, GPR18, GPR55, GRAP, GSK3A, HBP1, HDAC1, HDAC2, HDAC7, HEPACAM2, HERPUD1, HID1, HSBP1, HSP90B1, HSPA13, HSPA5, HYOU1, IFT22, IGSF6, IKBKB, IKBKG, IL13RA1, IMPDH1, INO80, INO80B, INO80C, INO80D, INO80E, IRAK1, IRAK2, IRF1, IRF2, IRF2BP2, IRF3, IRF4, ISG20, ITSN1, ITSN2, JUN, JUNB, JUND, KDELR3, KHSRP, KLF2, KLF4, KLF6, KRAS, LCORL, LMAN1, LMAN2, LMNA, LRP1, LRRN3, LY6D, LY6K, MAFF, MAGT1, MAN1B1, MAN1C1, MAP2K1, MAP2K2, MAP2K3, MAP2K4, MAP2K6, MAP2K7, MAP3K1, MAP3K14, MAP3K3, MAP3K4, MAP3K5, MAP3K7, MAPK1, MAPK11, MAPK14, MAPK3, MAPK8, MAPK9, MBD1, MBD2, MBD3, MBNL2, MBTPS1, MBTPS2, MCL1, MCRS1, MEF2A, MEF2C, MGAT1, MGAT2, MGAT3, MGAT4B, MORF4L2, MTA1, MTA2, MTA3, MYB, MYC, MYDGF, MZB1, NACC2, NAPA, NCOA2, NFKB1, NFKB2, NFKBIA, NFRKB, NFXL1, NGLY1, NPLOC4, NR4A1, NRAS, OS9, OST4, OSTC, P4HB, PBRM1, PDCD5, PDIA6, PGAP1, PHF10, PHF19, PHF6, PIGB, PIGF, PIGG, PIGK, PIGM, PIGT, PIGZ, PIK3CD, PIK3R1, PIM1, PIM2, PLAG1, PLEKHG2, PLXNC1, POLE3, POMP, POMT2, POU2AF1, POU6F1, PPP2R5B, PRDM1, PRDX1, PRDX2, PRDX3, PRDX4, PREB, PRKCD, PRKD2, PRKN, PSIP1, PSMA1, PSMA2, PSMA3, PSMA4, PSMA5, PSMA7, PSMB1, PSMB11, PSMB2, PSMB4, PSMB5, PSMB6, PSMB7, PSMB8, PSMB9, PXDC1, RAB14, RAB18, RAB19, RAB1A, RAB21, RAB26, RAB28, RAB2A, RAB2B, RAB30, RAB33B, RAB35, RAB37, RAB39B, RAB3A, RAB3B, RAB3D, RAB3GAP1, RAB3GAP2, RAB3IP, RAB40B, RAB43, RAB4A, RAB4B, RAB5B, RAB6A, RAB6B, RAB8A, RAB8B, RABAC1, RABEP2, RABGAP1, RABGAP1L, RABIF, RABL3, RAC1, RAC2, RALA, RALGDS, RALGPS2, RAN, RAP1A, RAP1B, RAP2B, RAPGEF5, RASL10A, RBBP4, RBBP7, REL, RELA, RELB, REM2, RFT1, RHBDF2, RHEB, RHOA, RHOB, RHOBTB1, RHOF, RHOG, RHOH, RHOQ, RHPN2, RIT2, RNF5, RPN1, RPN2, RPS6KA4, RRAD, RRAS2, RRBP1, RUVBL1, RUVBL2, S100A8, S100A9, SAR1A, SAR1B, SCD, SEC11A, SEC11C, SEC13, SEC16A, SEC22B, SEC23A, SEC24A, SEC31A, SEC61A1, SEC61B, SEC61G, SEC62, SEC63, SEL1L, SELENOS, SEMA7A, SERP1, SIL1, SLAMF7, SLAMF9, SLC41A1, SMARCA1, SMARCA2, SMARCA4, SMARCA5, SMARCB1, SMARCC1, SMARCC2, SMARCD1, SMARCD2, SMARCD3, SMARCE1, SORL1, SOX4, SP140, SP3, SPCS1, SPCS2, SPCS3, SPTY2D1, SRP14, SRP19, SRP68, SRP72, SRPRA, SRPRB, SS18, SSR1, SSR2, SSR3, SSR4, STAT1, STAT3, STAT5B, STT3A, STT3B, STX11, STX12, STX18, SYVN1, TACSTD2, TAF10, TAOK1, TAOK3, TCEAL9, TCF19, TCF3, TCF4, TENT5C, TFDP2, TFPT, TIGIT, TIMM17A, TMEM154, TMEM176A, TMEM176B, TMEM214, TMEM258, TNFRSF13B, TNFRSF17, TOB1, TRAF2, TRAM1, TRAPPC6B, TRIM23, TSPAN15, TUSC3, TXNDC11, UBA5, UBE2G2, UBTF, UCHL5, UFD1, UGGT1, UHRF1, USF2, VCP, VSTM4, WBP11, WDFY4, WDR76, WFS1, WIPI1, XBP1, YIF1A, YY1, ZC3H12D, ZDHHC20, ZFP36, ZFP64
